Paper: PMC5247270
Source: Rummagene, which extracts columns of genes from supplementary tables. Genes are given as human symbols even where the study used another organism, and not in the table's order.

Column: v1.xml-Table_1-Marker
Genes (6): CD19 CD14 GYPA CD8A NCAM1 CD4
